Paper: PMC5315029 (part 2 of 2)
Gene lists read by software from the paper's tables and supplementary files (Rummagene). Names were converted to human gene symbols, whatever the organism studied; row order is not kept.

Column: MB-013-C6MB00701E-s002.xlsx-S5-Gene_names; MB-013-C6MB00701E-s002.xlsx-S6-Gene_names
Caption: Click here for additional data file
Genes (1719): AARS1 AARS2 AASS AATF ABAT ABCE1 ABCF1 ABCF2 ABHD10 ABHD12 ABHD14B ACAA2 ACAD9 ACADM ACADSB ACADVL ACAT1 ACIN1 ACLY ACO2 ACOT13 ACOT7 ACOT8 ACOT9 ACP1 ACSL1 ACSL3 ACSL4 ACSS1 ACSS3 ACTBL2 ACTN1 ACTN4 ACTR2 ACTR3 ADAR ADD3 ADH5 ADI1 ADRM1 ADSS2 AFG3L2 AGK AGPS AHCTF1 AHCY AHNAK AHSA1 AIFM1 AIMP1 AIMP2 AIP AK1 AK2 AK3 AK4 AKAP12 AKR1B1 ALDH18A1 ALDH1A3 ALDH1B1 ALDH3A2 ALDH4A1 ALDH6A1 ALDH7A1 ALDH9A1 ALDOA ALDOC ALG5 ALYREF ANP32A ANP32B ANP32E ANXA1 ANXA11 ANXA4 ANXA5 ANXA6 ANXA7 AP1B1 AP1G1 AP2A1 AP2A2 AP2B1 AP2M1 AP2S1 AP3D1 APEH APEX1 API5 APMAP APOL1 APOO APRT AQR ARCN1 ARF4 ARGLU1 ARHGAP1 ARHGDIA ARL1 ARMC10 ARPC1B ARPC2 ARPC3 ARPC5 ASAH1 ASNS ASPH ATAD1 ATAD3A ATIC ATL3 ATOX1 ATP13A1 ATP1A1 ATP1B1 ATP1B3 ATP2A2 ATP2B1 ATP2B4 ATP5F1A ATP5F1B ATP5F1C ATP5IF1 ATP5ME ATP5MG ATP5MK ATP5PB ATP5PD ATP5PF ATP5PO ATP6V0D1 ATP6V1A ATP6V1B2 ATP6V1C1 ATP6V1E1 ATP6V1G1 ATXN2L AUP1 B2M BAG2 BANF1 BAZ1B BAZ2A BCAP29 BCAP31 BCAS2 BCL2L13 BCLAF1 BLM BLVRA BMS1 BOLA2 BOLA3 BOP1 BPNT1 BRD4 BRIX1 BSG BTF3 BTF3L4 BUB3 BUD31 BYSL BZW1 BZW2 C19orf53 C1QBP CACYBP CAD CALD1 CALR CALU CAND1 CANX CAP1 CAPG CAPN2 CAPRIN1 CAPZA1 CAPZA2 CAPZB CARS1 CARS2 CAST CAT CAV1 CAVIN1 CBR1 CBX3 CBX5 CCAR1 CCAR2 CCDC12 CCDC124 CCDC47 CCDC51 CCDC86 CCT2 CCT3 CCT4 CCT5 CCT6A CCT7 CCT8 CD109 CD276 CD44 CD47 CD58 CD59 CD63 CD74 CD9 CDC37 CDC42 CDC5L CDC73 CDK1 CDK9 CEBPZ CELF1 CENPO CEP290 CETN2 CFL1 CHAMP1 CHCHD3 CHCHD4 CHD1 CHD4 CHERP CHID1 CHMP4B CHMP5 CHORDC1 CHTOP CIAPIN1 CIRBP CISD1 CISD2 CKAP4 CKAP5 CLIC1 CLIC4 CLINT1 CLPB CLPP CLTA CLTB CLTC CMAS CNBP CNDP2 CNP CNPY2 CNPY3 CNTLN COA3 COA6 COLGALT1 COMMD8 COMT COPA COPB1 COPB2 COPE COPG1 COPS2 COPS6 COPZ1 COQ8A COQ9 CORO1B CORO1C COTL1 COX17 COX4I1 COX5A COX5B COX6B1 COX6C COX7A2 COX7A2L COX7C COXFA4 CPNE3 CPOX CPSF2 CPSF3 CPSF6 CPSF7 CPT2 CROCC CRTAP CRYAB CRYZ CS CSDE1 CSE1L CSNK1A1 CSNK2A1 CSPG4 CSRP1 CSRP2 CSTB CSTF3 CTBP1 CTNNA1 CTNNB1 CTNNBL1 CTNND1 CTPS1 CTSA CTSB CTSC CTSD CTSZ CTTN CUL1 CUL3 CUL4A CUL4B CYB5B CYB5R1 CYB5R3 CYC1 CYCS CYFIP1 CYP27A1 CYRIB DAP3 DARS1 DARS2 DAZAP1 DBI DBN1 DBT DCAF13 DCTN2 DCXR DDB1 DDOST DDT DDX1 DDX10 DDX17 DDX18 DDX21 DDX23 DDX24 DDX27 DDX39A DDX42 DDX46 DDX47 DDX5 DDX50 DDX54 DDX56 DDX6 DECR1 DEK DENR DHODH DHX15 DHX30 DHX9 DIABLO DIAPH1 DIDO1 DIP2B DKC1 DLAT DLD DLST DNAJA1 DNAJA2 DNAJA3 DNAJB1 DNAJB11 DNAJB6 DNAJC11 DNAJC19 DNAJC3 DNAJC5 DNAJC7 DNAJC8 DNASE2 DNM1L DNM2 DNMT1 DNTTIP2 DPM1 DPYSL2 DRC2 DRG1 DSTN DUT DYNC1H1 DYNC1I2 DYNC1LI1 DYNLL1 DYNLRB1 EBNA1BP2 ECH1 ECHS1 ECI1 ECI2 ECM1 EEA1 EEF1B2 EEF1D EEF1G EEF2 EFHD2 EFTUD2 EHD4 EIF2A EIF2B1 EIF2S1 EIF2S2 EIF3A EIF3B EIF3D EIF3E EIF3F EIF3G EIF3H EIF3I EIF3J EIF3K EIF3L EIF3M EIF4A1 EIF4A3 EIF4B EIF4E EIF4G1 EIF4G2 EIF4H EIF5B EIF6 ELAC2 ELAVL1 ELMO3 ELOA ELOB ELOC EMC1 EMC7 EMD EMG1 EMILIN1 ENAH ENO1 ENSA EPB41L2 EPB41L3 EPRS1 ERAL1 ERGIC1 ERH ERLIN2 ERO1A ERP29 ESD ESF1 ESYT1 ETF1 ETFA ETFB ETHE1 EWSR1 EXOSC1 EXOSC10 EXOSC3 EXOSC5 EXOSC6 EXOSC7 EZR FABP5 FAF2 FAH FAHD1 FAM162A FAM3C FARSB FASN FASTKD2 FASTKD4 FASTKD5 FAU FBL FDPS FDXR FEN1 FH FIP1L1 FIS1 FKBP10 FKBP11 FKBP1A FKBP3 FKBP4 FKBP8 FKBP9 FLII FLNA FLNB FLOT1 FLOT2 FN1 FRY FSCN1 FTSJ3 FUBP1 FUBP3 FUS G3BP1 G6PD GALNT2 GANAB GAPDH GAR1 GART GATAD2A GATD3 GBA1 GCDH GCN1 GDAP1 GDF15 GDI1 GDI2 GET3 GFM1 GGCT GGH GHITM GIPC1 GLG1 GLO1 GLRX3 GLRX5 GLS GLUD1 GM2A GMPS GNAI2 GNAS GNB1 GNG12 GNG2 GNL2 GNL3 GNS GOT1 GOT2 GPD1L GPD2 GPI GPNMB GRHPR GRIN2D GRPEL1 GRSF1 GRWD1 GSR GSTK1 GSTO1 GSTP1 GTF2F2 GTF2I GTF3C3 GTPBP4 GYG1 H1-0 H1-1 H1-10 H1-2 H1-3 H1-4 H1-5 H2AC21 H2AX H3-3A H4C1 HACD3 HADH HADHA HADHB HARS1 HARS2 HCCS HCFC1 HDAC1 HDAC2 HDGF HDGFL2 HDHD5 HDLBP HEATR1 HEXA HEXB HIBADH HIBCH HINT1 HINT2 HK1 HK2 HLA-DPA1 HLA-DRA HLA-DRB1 HM13 HMGA1 HMGB2 HMGN1 HMGN2 HMGN3 HMGN4 HMOX2 HNRNPA0 HNRNPA2B1 HNRNPA3 HNRNPAB HNRNPC HNRNPD HNRNPDL HNRNPF HNRNPH1 HNRNPH3 HNRNPK HNRNPL HNRNPM HNRNPR HNRNPU HNRNPUL1 HNRNPUL2 HP1BP3 HSD17B10 HSD17B12 HSD17B4 HSDL2 HSP90AA1 HSP90AB1 HSP90B1 HSPA1A HSPA2 HSPA4 HSPA5 HSPA8 HSPA9 HSPB1 HSPD1 HSPE1 HSPH1 HTATIP2 HTATSF1 HUWE1 HYOU1 IARS1 IARS2 IDH1 IDH2 IDH3A IDH3B IDH3G IFI16 IGF2BP1 IGF2BP2 IGF2BP3 IGF2R IK IKBIP ILF2 ILF3 IMMT IMP4 IMPDH1 IMPDH2 INTS1 INTS3 IPO5 IPO7 IQGAP1 IST1 ITGA3 ITGAV ITGB1 ITGB3 ITPA ITPR3 IVD IWS1 JPT1 KARS1 KATNAL2 KHDRBS1 KHSRP KIF5B KNOP1 KPNA2 KPNA3 KPNA4 KPNA6 KPNB1 KRI1 KRR1 KTN1 LACTB LAMC1 LAMP1 LAMTOR1 LAMTOR2 LAP3 LARP1 LARS1 LARS2 LAS1L LDHA LDHB LEMD2 LETM1 LGALS1 LGALS3 LGALS3BP LIMA1 LIMCH1 LIPA LLPH LMAN1 LMAN2 LMNA LMNB1 LMNB2 LONP1 LPCAT2 LRPAP1 LRPPRC LRRC47 LRRC59 LSM2 LSM3 LSM8 LTA4H LUC7L3 LYAR LYPLA1 LYPLAL1 LYRM1 LYRM4 LZTS1 M6PR MACROD1 MACROH2A1 MAGEA4 MAGED2 MAK16 MAN2B1 MANF MAP1B MAP2K2 MAP4 MAPK1 MAPRE1 MARCKS MARCKSL1 MAT2A MAT2B MATR3 MCAT MCCC2 MCM2 MCM3 MCM4 MCM5 MCM6 MCM7 MDH1 MDH2 MDN1 ME2 MECP2 MEPCE MESD METAP2 MFAP1 MICOS13 MIF MIMS1 MIPEP MIX23 MKI67 MLEC MLF2 MMAB MMUT MOGS MPHOSPH10 MPHOSPH6 MRE11 MRPL10 MRPL11 MRPL13 MRPL16 MRPL17 MRPL19 MRPL20 MRPL21 MRPL22 MRPL24 MRPL3 MRPL39 MRPL41 MRPL45 MRPL46 MRPL47 MRPL48 MRPL49 MRPL50 MRPL51 MRPL54 MRPL57 MRPS10 MRPS15 MRPS16 MRPS17 MRPS22 MRPS23 MRPS25 MRPS26 MRPS27 MRPS31 MRPS35 MRPS5 MRPS6 MRPS7 MRPS9 MRRF MRTO4 MSN MT-ATP6 MTA2 MTAP MTCH1 MTCH2 MTDH MTHFD1 MTHFD1L MTHFD2 MTPN MTREX MTX1 MTX2 MTX3 MVP MYBBP1A MYCBP MYDGF MYH10 MYH14 MYH9 MYL6 MYO1B MYO1C MYO5A MYOF NAA10 NAA15 NACA NAMPT NAP1L1 NAPA NARS1 NASP NAT10 NAXE NCBP1 NCKAP1 NCLN NDC1 NDRG1 NDUFA10 NDUFA12 NDUFA13 NDUFA2 NDUFA5 NDUFA6 NDUFA7 NDUFA8 NDUFA9 NDUFAB1 NDUFAF2 NDUFAF4 NDUFAF7 NDUFB1 NDUFB10 NDUFB11 NDUFB3 NDUFB4 NDUFB6 NDUFB7 NDUFB9 NDUFC2 NDUFS1 NDUFS2 NDUFS3 NDUFS4 NDUFS5 NDUFS6 NDUFS7 NDUFS8 NDUFV1 NDUFV2 NDUFV3 NELFCD NES NFU1 NGDN NHP2 NIFK NIP7 NIPSNAP1 NIPSNAP2 NIT2 NKRF NME1 NMT1 NNT NOC2L NOC3L NOC4L NOL10 NOL11 NOL6 NOL7 NOL8 NOLC1 NONO NOP14 NOP16 NOP2 NOP53 NOP56 NOP58 NOSIP NPC1 NPLOC4 NPM1 NQO1 NSA2 NSDHL NSF NSFL1C NSUN2 NUCKS1 NUCLEOLIN NUDC NUDT5 NUMA1 NUP107 NUP133 NUP153 NUP155 NUP160 NUP205 NUP214 NUP43 NUP50 NUP62 NUP85 NUP93 NUP98 NUTF2 OAT OCIAD1 OGDH OLA1 OPA1 OSBP OXA1L OXCT1 P4HA1 P4HA2 P4HB PA2G4 PABPC4 PABPN1 PACSIN2 PAF1 PAICS PAK1IP1 PAM16 PARK7 PARN PARP1 PC PCBP1 PCBP2 PCMT1 PCNA PCNP PCSK1 PDAP1 PDCD11 PDCD5 PDCD6IP PDHA1 PDHB PDHX PDIA3 PDIA4 PDIA6 PDK3 PDLIM4 PDP1 PDPR PDS5A PDS5B PEA15 PEBP1 PELP1 PEPD PES1 PFDN2 PFDN5 PFDN6 PFKM PFKP PFN1 PFN2 PGAM1 PGAM5 PGD PGK1 PGK2 PGM1 PGM2 PGRMC1 PHB1 PHB2 PHF5A PHGDH PICALM PIGK PIGS PIM3 PIN4 PIR PITRM1 PKM PLEC PLGRKT PLIN3 PLOD1 PLOD3 PLRG1 PLS3 PMPCA PMPCB PNN PNO1 PNPT1 POLDIP2 POLDIP3 POLR1A POLR1B POLR1E POLR2A POLR2B POLR2E POLR2G PON2 POP1 POR PPA1 PPA2 PPAN PPFIBP1 PPHLN1 PPIA PPIB PPIC PPID PPIE PPIF PPIG PPIL1 PPM1G PPME1 PPP1CA PPP1CB PPP1CC PPP1R10 PPP2R1A PPP5C PPT1 PRDX1 PRDX2 PRDX3 PRDX4 PRDX5 PRDX6 PREP PRKAR1A PRKAR2A PRKCSH PRKDC PRMT1 PRMT5 PRP4K PRPF19 PRPF31 PRPF4 PRPF40A PRPF6 PRPF8 PRRC2C PSAP PSAT1 PSIP1 PSMA1 PSMA2 PSMA3 PSMA4 PSMA5 PSMA6 PSMA7 PSMB1 PSMB3 PSMB4 PSMB5 PSMB6 PSMB7 PSMC1 PSMC2 PSMC3 PSMC4 PSMC5 PSMC6 PSMD1 PSMD11 PSMD12 PSMD13 PSMD14 PSMD2 PSMD3 PSMD4 PSMD6 PSMD7 PSMD8 PSME1 PSME2 PSME3 PSPC1 PTBP1 PTCD3 PTGES2 PTGES3 PTMA PTMS PTN PTPN1 PTRHD1 PUF60 PUM3 PURA PWP1 PWP2 PYCR1 PYCR2 PYGB PYGL QDPR QKI RAB10 RAB13 RAB14 RAB18 RAB1A RAB1B RAB21 RAB27A RAB2A RAB34 RAB35 RAB38 RAB5C RAB7A RAB8A RABGAP1L RACK1 RAD21 RAD23B RAD50 RAE1 RALY RAN RANBP1 RANBP2 RANGAP1 RAP1A RAP1B RAP2B RARS1 RAVER1 RBBP4 RBBP7 RBM10 RBM12 RBM12B RBM14 RBM17 RBM19 RBM22 RBM25 RBM26 RBM28 RBM3 RBM34 RBM42 RBM8A RBMX RBMXL1 RCC1 RCC2 RCL1 RCN1 RCN2 RDH11 RDX RECQL REEP5 REXO2 RFC2 RFC3 RHOA RHOC RHOG RHOT2 RIF1 RMDN1 RMDN3 RNH1 RNMT RNPEP RNPS1 RO60 RPA1 RPA3 RPF1 RPF2 RPL10A RPL11 RPL12 RPL13 RPL13A RPL14 RPL15 RPL17 RPL18 RPL18A RPL19 RPL21 RPL22 RPL23 RPL23A RPL24 RPL27 RPL27A RPL28 RPL29 RPL3 RPL30 RPL31 RPL32 RPL34 RPL35 RPL35A RPL36 RPL36AL RPL37 RPL37A RPL38 RPL4 RPL5 RPL6 RPL7 RPL7A RPL7L1 RPL8 RPL9 RPLP1 RPLP2 RPN1 RPN2 RPRD1B RPS11 RPS12 RPS13 RPS14 RPS15 RPS15A RPS16 RPS18 RPS19 RPS2 RPS20 RPS21 RPS23 RPS24 RPS25 RPS27L RPS28 RPS3 RPS3A RPS4X RPS5 RPS6 RPS7 RPS8 RPS9 RRBP1 RRM1 RRP1 RRP12 RRP15 RRP1B RRP7A RRP8 RRP9 RRS1 RSL1D1 RSL24D1 RTCB RTN1 RTN4 RTRAF RUVBL1 RUVBL2 RWDD1 S100A1 S100A10 S100A11 S100A13 S100A4 S100A6 S100B SACM1L SAE1 SAFB SAFB2 SAMM50 SAP18 SAR1A SARNP SARS2 SART1 SART3 SBDS SCAMP3 SCARB1 SCCPDH SCD SCO1 SCP2 SCPEP1 SCRN1 SDCBP SDF4 SDHA SDHB SDHC SEC13 SEC22B SEC61B SEC63 SENP3 SERBP1 SERPINA3 SERPINB1 SERPINE2 SET SF1 SF3A1 SF3A2 SF3A3 SF3B1 SF3B2 SF3B3 SF3B5 SF3B6 SFN SFPQ SFXN1 SFXN3 SGTA SH3BGRL3 SH3GL1 SH3KBP1 SHMT1 SHMT2 SKP1 SLC16A1 SLC1A4 SLC1A5 SLC20A1 SLC25A1 SLC25A11 SLC25A12 SLC25A13 SLC25A20 SLC25A22 SLC25A24 SLC25A3 SLC25A32 SLC25A4 SLC25A5 SLC25A6 SLC26A2 SLC30A1 SLC39A7 SLC3A2 SLC40A1 SLC7A5 SLIRP SLTM SMARCA4 SMARCA5 SMARCB1 SMARCC1 SMARCC2 SMARCD1 SMC1A SMC2 SMC3 SMCHD1 SMIM20 SMPD4 SMS SMU1 SNAP23 SND1 SNRNP200 SNRNP40 SNRNP70 SNRPA SNRPA1 SNRPB2 SNRPC SNRPD1 SNRPD2 SNRPD3 SNRPE SNRPF SNU13 SNW1 SNX1 SNX3 SNX5 SNX9 SOAT1 SOD1 SOD2 SON SORCS1 SOX10 SP100 SPARC SPATS2L SPCS2 SPRY4 SPTAN1 SPTBN1 SQOR SRI SRM SRP14 SRP72 SRP9 SRPRA SRPRB SRRM1 SRRM2 SRRT SRSF1 SRSF10 SRSF3 SRSF5 SRSF6 SRSF7 SRSF9 SSB SSBP1 SSR1 SSR3 SSR4 SSRP1 STAT1 STAU1 STIP1 STMN1 STOM STOML2 STRAP STT3A STT3B STUB1 SUB1 SUCLA2 SUCLG1 SUCLG2 SUGP2 SUMF2 SUMO1 SUN2 SUPT16H SUPT5H SURF6 SVIL SYAP1 SYMPK SYNCRIP SYNE1 SYNM SYPL1 TACO1 TAF15 TAGLN2 TALDO1 TARDBP TARS1 TARS2 TBCA TBCB TBL2 TBL3 TCEA1 TCERG1 TCOF1 TCP1 TECR TEX10 TFAM TFB2M TFG TFRC THEM4 THRAP3 THYN1 TIMCC TIMM10 TIMM13 TIMM21 TIMM44 TIMM50 TIMM9 TIMMDC1 TIMP3 TIPRL TJP1 TKT TLN1 TLN2 TM9SF2 TM9SF3 TMA7 TMCO1 TMED1 TMED10 TMED2 TMED9 TMEM109 TMEM11 TMEM126A TMEM214 TMEM43 TMOD3 TMPO TMX1 TMX3 TNC TNPO1 TOMM20 TOMM22 TOMM34 TOMM40 TOMM70 TOP1 TOP2A TOP2B TOR1AIP1 TP53BP1 TPD52L2 TPI1 TPM1 TPM3 TPM4 TPR TPT1 TRA2B TRAP1 TRIAP1 TRIM28 TRIO TRIR TRMT10C TRPV2 TSFM TSKS TSLIG3B TSN TSPO TSR1 TTC1 TTN TUBB TUBB3 TUBB4A TUBB4B TUFM TWF1 TWF2 TXN TXN2 TXNDC12 TXNDC5 TXNRD1 U2AF1 U2AF2 U2SURP UBA1 UBA2 UBAP2L UBE2I UBE2L3 UBE2M UBTF UBXN1 UBXN4 UCHL5 UFC1 UFM1 UGGT1 UGP2 UMPS UNC45A UPF1 UPP1 UQCRB UQCRC1 UQCRC2 UQCRH UQCRQ USP14 USP5 USP7 UTP11 UTP14A UTP15 UTP18 UTP20 UTP23 UTP3 UTP4 UTP6 VAPA VAPB VARS1 VAT1 VCL VCP VDAC1 VDAC2 VDAC3 VIM VPS29 VPS35 VRK1 WARS1 WBP11 WDR1 WDR12 WDR18 WDR3 WDR36 WDR43 WDR74 WDR75 XPO1 XPO5 XRCC1 XRCC5 XRCC6 XRN2 YARS1 YBX1 YBX3 YKT6 YME1L1 YWHAB YWHAE YWHAG YWHAH YWHAQ YWHAZ ZC3H14 ZC3H15 ZC3H18 ZFHX4 ZFR ZMPSTE24 ZNF207 ZNF622 ZNF638 ZNF706 ZRANB2

Column: MB-013-C6MB00701E-s002.xlsx-S8-Gene_names; MB-013-C6MB00701E-s002.xlsx-S9-Gene_names
Caption: Click here for additional data file
Genes (1342): AATF ABCF1 ABHD10 ACAA2 ACAD9 ACADM ACADVL ACAT1 ACIN1 ACLY ACO2 ACOT13 ACOT7 ACOT9 ACSL3 ACSL4 ACTBL2 ACTN1 ACTN4 ACTR2 ACTR3 ADAR ADH5 ADNP ADRM1 ADSS2 AFG3L2 AGK AGPS AHCTF1 AHCY AHNAK AIFM1 AK2 AKAP12 AKR1A1 AKR1B1 ALDH18A1 ALDH1A3 ALDH7A1 ALDH9A1 ALDOA ALG5 ALYREF ANP32A ANP32B ANP32E ANPEP ANXA1 ANXA5 ANXA6 AP1B1 AP1G1 AP2A1 AP2B1 AP2M1 APEX1 API5 APMAP APOOL APRT AQR ARCN1 ARF4 ARGLU1 ARHGDIA ARHGEF2 ARPC1B ARPC2 ARPC3 ARPC5 ASH2L ASPH ATAD3A ATIC ATL3 ATOX1 ATP1A1 ATP1B1 ATP1B3 ATP2A2 ATP2B4 ATP5F1A ATP5F1B ATP5F1C ATP5IF1 ATP5ME ATP5MG ATP5MK ATP5PB ATP5PD ATP5PO ATP6V1A ATP6V1B2 ATP6V1C1 ATXN2L AUP1 B2M BAG2 BANF1 BAZ1B BCAP29 BCAP31 BCLAF1 BLM BMS1 BOLA2 BOLA3 BOP1 BRIX1 BSG BUB3 BZW1 C19orf53 C1QBP CACYBP CALD1 CALR CALU CAND1 CANX CAP1 CAPRIN1 CAPZA1 CAPZB CAV1 CAVIN1 CBX3 CBX5 CCAR2 CCDC12 CCDC47 CCDC51 CCDC86 CCT2 CCT3 CCT4 CCT5 CCT6A CCT7 CCT8 CD109 CD276 CD44 CD47 CD59 CD74 CD9 CDC37 CDC42 CDC5L CDH2 CDK1 CDK9 CEBPZ CEMIP2 CENPO CEP290 CETN2 CFL1 CHAMP1 CHCHD3 CHCHD4 CHD1 CHD4 CHERP CHLSN CHMP4B CHMP5 CHORDC1 CHTOP CIAPIN1 CIRBP CISD1 CISD2 CKAP4 CKAP5 CLIC1 CLIC4 CLPB CLPP CLTA CLTC CMAS CNBP CNP COA6 COLGALT1 COMT COPA COPB1 COPB2 COPE CORO1B CORO1C COTL1 COX17 COX4I1 COX5A COX5B COX6B1 COX7A2 COX7A2L COX7C COXFA4 CPOX CPSF2 CPSF3 CPSF6 CPSF7 CPT2 CRIP2 CRNKL1 CROCC CRTAP CRYZ CS CSDE1 CSE1L CSNK2A1 CSPG4 CSRP1 CSTF3 CTHRC1 CTNNA1 CTNNB1 CTNND1 CTPS1 CTSA CTSB CTSC CTSD CTSS CTTN CUL1 CUL4A CYB5R3 CYC1 CYCS CYP27A1 DAP3 DARS1 DARS2 DBN1 DBT DCXR DDB1 DDOST DDX1 DDX17 DDX18 DDX21 DDX23 DDX24 DDX27 DDX39A DDX42 DDX46 DDX47 DDX5 DDX54 DDX56 DDX6 DECR1 DEK DHODH DHX15 DHX30 DHX9 DIDO1 DKC1 DLAT DLD DLST DNAH2 DNAJA1 DNAJA2 DNAJA3 DNAJB1 DNAJB11 DNAJB6 DNAJC11 DNAJC19 DNAJC3 DNAJC5 DNAJC7 DNAJC8 DNM1L DNMT1 DNMT3A DNTTIP2 DPYSL2 DRC2 DSTN DTYMK DYNC1H1 DYNC1LI1 DYNLL1 DYNLRB1 EBNA1BP2 ECH1 ECHS1 ECI1 EDF1 EEA1 EEF1B2 EEF1D EEF1G EEF2 EFHD2 EFTUD2 EHD4 EIF2AK2 EIF2S1 EIF2S2 EIF3A EIF3B EIF3D EIF3E EIF3G EIF3H EIF3I EIF3J EIF3K EIF3L EIF4A1 EIF4A3 EIF4B EIF4G1 EIF4H EIF5B EIF6 ELAVL1 ELOA ELOB ELOC EMC1 EMC7 EMD EMG1 ENO1 EPB41L2 EPHA2 EPRS1 ERGIC1 ERH ERLIN1 ERLIN2 ERP29 ESYT1 ETF1 ETFA ETFB ETHE1 EWSR1 EXOSC1 EXOSC10 EXOSC3 EXOSC7 EZR FAF2 FAHD1 FAM3C FARSB FASN FASTKD4 FASTKD5 FAU FBL FEN1 FH FIP1L1 FIS1 FKBP10 FKBP3 FKBP4 FKBP8 FKBP9 FLNA FLNB FLOT2 FN1 FSCN1 FTSJ3 FUBP1 FUBP3 FUS G3BP1 GALNT2 GANAB GAPDH GAR1 GART GATAD2B GATD3 GCDH GCN1 GDAP1 GDI2 GFM1 GGH GHITM GLO1 GLRX3 GLRX5 GLS GLUD1 GMPS GNAI2 GNB1 GNG12 GNG2 GNL2 GNL3 GNS GOT2 GPD2 GPI GPNMB GRPEL1 GRSF1 GSS GSTK1 GSTO1 GSTP1 GTF2F2 GTF2I GTF3C3 GTPBP4 H1-0 H1-1 H1-10 H1-2 H1-3 H1-4 H1-5 H2AC21 H2AX H3-3A H4C1 HACD3 HADH HADHA HADHB HARS1 HARS2 HCCS HCFC1 HDAC1 HDAC2 HDGF HDGFL2 HDLBP HEATR1 HEXB HIBADH HIBCH HIC2 HINT1 HK1 HLA-DRA HLA-DRB1 HM13 HMGA1 HMGA2 HMGB2 HMGN1 HMGN2 HMGN3 HMGN4 HMOX2 HNRNPA0 HNRNPA2B1 HNRNPA3 HNRNPAB HNRNPC HNRNPCL1 HNRNPD HNRNPDL HNRNPF HNRNPH1 HNRNPH3 HNRNPK HNRNPL HNRNPM HNRNPR HNRNPU HNRNPUL1 HNRNPUL2 HP1BP3 HSD17B10 HSD17B12 HSD17B4 HSP90AA1 HSP90AB1 HSP90B1 HSPA1A HSPA4 HSPA5 HSPA8 HSPA9 HSPB1 HSPD1 HSPE1 HSPH1 HTATSF1 HYOU1 IARS2 ICAM1 IDH2 IDH3A IDH3B IDH3G IFI16 IGF2BP1 IK IKBIP ILF2 ILF3 IMMT IMPDH2 INTS1 IPO5 IPO9 IQGAP1 ITGA3 ITGAV ITGB1 ITGB3 ITPR3 ITPRID2 IVD IWS1 JPT1 KARS1 KATNAL2 KDM1A KHDRBS1 KHSRP KIF5B KPNA2 KPNA3 KPNB1 KRR1 KTN1 KYNU LAMC1 LAMP1 LAMTOR1 LAP3 LARS1 LASP1 LBR LCN2 LCOR LDHA LDHB LEMD2 LETM1 LGALS1 LGALS3 LIMA1 LLPH LMAN1 LMAN2 LMNA LMNB1 LMNB2 LONP1 LRPAP1 LRPPRC LRRC59 LSM2 LSM8 LUC7L3 LYAR LYPLA1 M6PR MACROH2A1 MAGEA4 MAGED2 MAK16 MANF MAP2K2 MAP4 MAPK1 MAPRE1 MARCKS MARCKSL1 MAT2A MATR3 MAVS MCAM MCCC2 MCM2 MCM3 MCM4 MCM5 MCM6 MCM7 MDH1 MDH2 ME2 MEPCE MESD METAP2 MICOS13 MIF MIPEP MIX23 MKI67 MLEC MOGS MPHOSPH10 MPHOSPH6 MRE11 MRPL11 MRPL13 MRPL16 MRPL19 MRPL20 MRPL22 MRPL33 MRPL39 MRPL44 MRPL45 MRPL46 MRPL48 MRPL49 MRPL54 MRPS15 MRPS22 MRPS23 MRPS26 MRPS27 MRPS35 MRPS5 MRPS6 MRPS7 MRPS9 MRRF MRTO4 MSN MTA1 MTA2 MTCH2 MTDH MTHFD1 MTHFD1L MTHFD2 MTPN MTREX MTX1 MTX2 MYBBP1A MYCBP MYDGF MYG1 MYH10 MYH14 MYH9 MYL6 MYO1B MYO1C NACA NAMPT NAP1L1 NAPA NARS1 NASP NAT10 NCBP1 NCKAP1 NDC1 NDUFA12 NDUFA2 NDUFA5 NDUFA6 NDUFA7 NDUFA8 NDUFA9 NDUFAB1 NDUFAF2 NDUFAF7 NDUFB1 NDUFB10 NDUFB11 NDUFB4 NDUFB7 NDUFB9 NDUFC2 NDUFS1 NDUFS2 NDUFS4 NDUFS6 NDUFS7 NDUFS8 NDUFV1 NDUFV2 NDUFV3 NES NGDN NHP2 NIFK NIP7 NIPSNAP1 NIPSNAP2 NKRF NNT NOC2L NOC3L NOC4L NOL11 NOLC1 NONO NOP14 NOP16 NOP2 NOP56 NOP58 NPC2 NPM1 NSA2 NSDHL NSF NT5E NUCB1 NUCKS1 NUCLEOLIN NUDC NUMA1 NUP107 NUP133 NUP153 NUP155 NUP160 NUP205 NUP37 NUP43 NUP50 NUP85 NUP88 NUP93 NUP98 NUTF2 NXF1 OAT OCIAD1 OGDH OPA1 OXA1L OXCT1 P4HA1 P4HA2 P4HB PA2G4 PABPC4 PABPN1 PAICS PAK1IP1 PAM16 PARK7 PARN PARP1 PBRM1 PC PCBP1 PCBP2 PCMT1 PCNA PCYOX1 PDAP1 PDCD11 PDHA1 PDHB PDHX PDIA3 PDIA4 PDIA6 PDLIM4 PDS5A PDS5B PELP1 PES1 PFDN2 PFDN6 PFN1 PGAM1 PGAM5 PGD PGK1 PGK2 PGM1 PGRMC1 PHB1 PHB2 PHC2 PHF5A PHGDH PICALM PIGK PIGS PITRM1 PKM PLEC PLIN3 PLOD1 PLOD3 PLP2 PLS3 PMPCA PMPCB PNN PNPT1 PODXL POLDIP2 POLDIP3 POLR2B POLR2L PPAN PPHLN1 PPIA PPIB PPID PPIF PPIG PPM1G PPP1CA PPP1R10 PPP2R1A PPT1 PRAF2 PRCC PRDX1 PRDX2 PRDX3 PRDX4 PRDX5 PRDX6 PREP PRKCSH PRKDC PRMT1 PRMT5 PRPF19 PRPF4 PRPF40A PRPF6 PRPF8 PSAP PSIP1 PSMA1 PSMA2 PSMA3 PSMA4 PSMA5 PSMA6 PSMA7 PSMB1 PSMB3 PSMB4 PSMB5 PSMB6 PSMB7 PSMC1 PSMC2 PSMC3 PSMC4 PSMC5 PSMC6 PSMD1 PSMD11 PSMD12 PSMD13 PSMD14 PSMD2 PSMD3 PSMD4 PSMD6 PSMD7 PSMD8 PSME1 PSPC1 PTBP1 PTCD3 PTGES3 PTMA PTMS PTPN1 PUF60 PUM3 PWP1 PWP2 PYCR1 PYCR2 PYGB QKI RAB10 RAB13 RAB14 RAB1A RAB1B RAB2A RAB35 RAB5C RAB7A RAB8A RABGAP1L RACK1 RAD23B RAD50 RALY RAN RANBP1 RANBP2 RANGAP1 RAP1B RARS1 RAVER1 RBBP4 RBBP7 RBM10 RBM12 RBM12B RBM14 RBM22 RBM25 RBM26 RBM28 RBM3 RBM34 RBM8A RBMX RCC1 RCC1L RCC2 RCN1 RCN2 RDH11 RDX RECQL REEP5 REXO2 RFC3 RHOA RHOG RIF1 RMDN1 RMDN3 RNH1 RNMT RNPS1 RPA1 RPA3 RPF2 RPL10A RPL11 RPL12 RPL13 RPL13A RPL14 RPL15 RPL17 RPL18 RPL18A RPL19 RPL21 RPL22 RPL23 RPL23A RPL24 RPL27 RPL27A RPL28 RPL29 RPL3 RPL30 RPL31 RPL32 RPL34 RPL35 RPL35A RPL36 RPL36AL RPL37 RPL37A RPL38 RPL4 RPL5 RPL6 RPL7 RPL7A RPL7L1 RPL8 RPL9 RPLP1 RPLP2 RPN1 RPN2 RPRD1B RPS11 RPS12 RPS13 RPS14 RPS15 RPS15A RPS16 RPS18 RPS19 RPS2 RPS20 RPS21 RPS23 RPS24 RPS25 RPS27L RPS28 RPS3 RPS3A RPS4X RPS5 RPS6 RPS7 RPS8 RPS9 RRBP1 RRP1 RRP12 RRP15 RRP1B RRS1 RSL1D1 RSL24D1 RTCB RTN1 RTRAF RUVBL1 RUVBL2 S100A10 S100A11 S100A13 S100A4 S100A6 SAE1 SAFB SAFB2 SAMM50 SAP18 SAR1A SARNP SART1 SBDS SCAF1 SCARB1 SCCPDH SCD SCO1 SCP2 SCPEP1 SCRIB SDHA SDHB SEC13 SEC22B SEC63 SENP3 SERBP1 SERPINA3 SERPINE2 SET SF1 SF3A1 SF3A2 SF3A3 SF3B1 SF3B2 SF3B3 SF3B4 SF3B5 SF3B6 SFN SFPQ SFXN1 SFXN3 SH3BGRL3 SH3GL1 SH3GLB1 SH3KBP1 SHMT2 SIN3A SKP1 SLC16A1 SLC25A1 SLC25A11 SLC25A12 SLC25A13 SLC25A22 SLC25A24 SLC25A3 SLC25A32 SLC25A4 SLC25A5 SLC25A6 SLC26A2 SLC39A7 SLC3A2 SLC4A7 SLC7A5 SLIRP SLTM SMARCA4 SMARCA5 SMARCC1 SMARCC2 SMARCD1 SMARCE1 SMC1A SMC2 SMC3 SMU1 SNAP23 SND1 SNRNP200 SNRNP40 SNRNP70 SNRPA SNRPA1 SNRPB2 SNRPC SNRPD1 SNRPD2 SNRPD3 SNRPE SNU13 SNW1 SNX1 SNX3 SOD1 SOD2 SON SORBS2 SORCS1 SOX10 SPARC SPATS2L SPCS1 SPCS2 SPCS3 SPRY4 SPTAN1 SPTBN1 SQOR SREK1 SRP14 SRP68 SRP9 SRPRA SRPRB SRRM1 SRRT SRSF1 SRSF10 SRSF11 SRSF3 SRSF5 SRSF6 SRSF7 SRSF9 SSB SSBP1 SSR1 SSR3 SSR4 SSRP1 STIP1 STMN1 STMN2 STOML2 STRAP STT3A STT3B SUB1 SUCLA2 SUCLG1 SUCLG2 SUMO1 SUPT16H SURF6 SYMPK SYNCRIP SYNM TACO1 TAF15 TAGLN2 TALDO1 TARDBP TARS2 TBCA TBL2 TBL3 TCEA1 TCERG1 TCOF1 TCP1 TECR TFAM TFB1M TFB2M TFG TFRC TGM2 THOC2 THRAP3 THYN1 TIMCC TIMM10 TIMM13 TIMM44 TIMM50 TIMM9 TIMMDC1 TIMP3 TKT TLN1 TLN2 TMA7 TMCO1 TMED10 TMED9 TMEM109 TMEM126A TMEM214 TMEM43 TMOD3 TMPO TMX1 TNC TNPO1 TOMM34 TOMM40 TOMM70 TOP1 TOP2B TOR1AIP1 TP53BP1 TPD52L2 TPI1 TPM1 TPM4 TPR TPT1 TPX2 TRA2B TRAP1 TRIM28 TRIR TRMT10C TRMT112 TSFM TSKS TSLIG3B TSPO TUBB TUBB4B TUFM TWF2 TXN TXNDC12 TXNDC5 TXNRD1 U2AF1 U2AF2 U2SURP UBA1 UBA2 UBE2I UBE2L3 UBE2M UBTF UBXN4 UCHL5 UFM1 UGGT1 UGP2 UQCRB UQCRC1 UQCRC2 UQCRH UQCRQ USP7 UTP11 UTP15 UTP18 UTP20 UTP23 UTP3 UTP4 UTP6 VAPA VAPB VARS1 VAT1 VCL VCP VDAC1 VDAC2 VDAC3 VIM VPS29 VRK1 WARS1 WBP11 WDR1 WDR12 WDR18 WDR3 WDR36 WDR43 XPC XPO1 XRCC5 XRCC6 XRN2 YARS1 YARS2 YBX1 YME1L1 YWHAB YWHAE YWHAG YWHAH YWHAQ YWHAZ ZC3H11A ZC3H14 ZC3H18 ZFR ZMPSTE24 ZNF207 ZNF638 ZRANB2 ZYX
